Source: Rummagene, which extracts columns of genes from supplementary tables. Genes are given as human symbols even where the study used another organism, and not in the table's order.

Genes (5): C2 C3 C4A C5 C6
Column: IJVM2014-531689.nxml--CEAP_class
Caption: to be statistically significant (P < 0,05). CEAP classification of patients was shown in **Table 2**  CEAP classification of patientsMaleC0C1C2C3C4C5C6

Paper: PMC4180898
